Paper: PMC7724171
Source: Rummagene, which extracts columns of genes from supplementary tables. Genes are given as human symbols even where the study used another organism, and not in the table's order.

Column: main.nxml--Peak_number
Caption: standard sample of 27 mixed phenolic standards are provided in Fig. 1. Data in **Table 1**  Authentic standards used for identificationS1S2S3S4S5S6S7S8S9S10S11S12S13S14S15S16S17S18S19S20S21S22S23S24S25S26S27
Genes (15): PSMD1, RPS13, RPS15, RPS16, RPS17, RPS18, RPS19, RPS20, RPS21, RPS23, RPS24, RPS25, RPS26, RPS27, RPS5
